Source: Rummagene, which extracts columns of genes from supplementary tables. Genes are given as human symbols even where the study used another organism, and not in the table's order.

Genes (17): HSPD1, SATB2, RPA1, CUX1, VRK3, RPA2, PARP1, HERC2, LIG3, WRN, PRKDC, CHD4, XRCC5, XRCC6, TMPO, H4C1, HNRNPA2B1
Column: oncotarget-07-85680.nxml--Gene_name
Caption: interactions. The immunoprecipitated proteins were resolved by SDS-PAGE and stained with Sypro Ruby (Figure **1**)  List of nuclear proteins identified by mass spectrometry interacting with all the different WRN variantsFC*PRKDCWRNTMPOXRCC5XRCC6RPA1PARP1RPA2CUX1LIG3HNRNPA2B1HERC2CHD4HSPD1HIST1H4AVRK3SATB2

Genes (337): CYB5R3, RPS9, SEC22B, MLEC, NONO, RPS8, FASTKD4, H1-3, TOMM20, PRKCSH, HSD17B4, LIG3, SAR1B, GOT2, NDUFB4, HNRNPCL1, TUBB4B, H1-10, TMEM33, ELAVL1, RPL7, RUVBL1, SFPQ, MRE11, RPS4X, VAPA, NDUFA13, RAB10, TIMM44, SATB1, LEMD2, PHB2, CCT3, VRK1, LRRC59, TBX2, IMPDH2, IGF2BP1, NTPCR, SLC25A13, ARL1, SALL3, CCDC47, RPN1, RPL11, RUVBL2, RPS2, VPS35, BCAP31, CHD4, MRPL12, SSBP1, PIGS, COQ9, RPS25, HLTF, HSPA5, PHB1, NME2, TRAP1, DMXL1, GET4, S100A8, CAPRIN1, RPS3, HOXA10, RPL12, ROS1, TMPO, PCDH8, HNRNPD, H2BC5, PNKP, RFC4, RPL14, H2BC26, CCT7, RPL10A, MT-CO2, TCP1, DDX3Y, ILF3, H3C1, RPS15A, UQCRC1, ATP5PD, RPS5, SAMD1, ARF1, MTA2, CMC1, TBPL2, VCP, PRAF2, CHCHD3, TIMM50, MAP4K4, SSR1, CERS2, SUPT16H, EEF1A2, MAPRE1, FAAP24, YWHAE, EEF2, EFCAB5, RPA2, KIAA0930, NDUFS3, KHSRP, ERLIN1, TM7SF2, TIMM23B, H2AJ, TRIM21, CEP170, YME1L1, PSMB6, TOP3A, RFC2, GATAD2B, HERC2, IRS1, BAK1, RUNX1, H2AZ2, SSRP1, NDUFV2, RPS13, HIC2, HSP90AB1, RPS14, MCM5, IGF2BP2, MCM7, CSE1L, XRCC6, ACAT1, TUBB, RPS6, SFXN1, RPL23, PARP1, POR, SLC25A1, DEUP1, SYAP1, CDC5L, RFC5, CDK13, NDUFS2, UFL1, RPA1, PCNA, MTHFD1, DDX3X, MSANTD4, DACH2, HNRNPU, ASTE1, HSP90B1, TFCP2, CUX2, LEMD3, UBL4A, RPL22, UPF1, WRN, HBD, RPL30, COX5A, CCT2, ERLIN2, HNRNPM, RPSA2, PYCR1, NDUFA7, ATP5F1B, KDM1A, DDX17, EIF4A1, PAXX, HMBOX1, ILF2, POMGNT2, HSPA8, PPIB, RPS16, MTA1, H4C1, PABPC1, PRKDC, SLC25A18, SLC25A11, DHX30, DECR1, RARS1, AP1G1, UBA1, PGAM5, PARP9, TMEM109, EEF1G, TUBA1C, RPS11, RPL24, XRCC5, LMNB2, SLC25A24, ZFHX4, RPA3, ATP6V0C, RHOT2, SALL1, HBA1, LDHA, CSTA, RPL27A, NDUFA6, NCLN, RPS19, GLYR1, COQ8A, H1-2, CBFB, STOML2, CCT6A, ATP5F1C, PCBP2, PSMA8, VDAC1, PTPN1, SLC25A5, TOP1, TFAM, NSF, DDX5, LMNB1, VIM, BEND3, DRAP1, DDX41, VRK3, TAGLN2, CCT5, HSP90AA1, CCT8, IMMT, STIM1, ACTB, TBP, ZBTB39, DSP, CDK12, TUFM, ATP5PO, GANAB, AGO2, IGF2BP3, CANX, GAPDH, APTX, PRDX1, RPS7, POLDIP3, RFX1, HSPA9, NDUFS1, HNRNPA2B1, CREB1, HSD17B12, TRIP11, ARF3, NDUFS7, PRKRA, HNRNPAB, DHX9, RPL4, TIGD7, HSPD1, HACD3, HOXB9, H2AZ1, RPS3A, UBP1, SMARCAL1, PRPF19, SEC63, EEF1D, DDOST, TMED1, RAD50, ATP5F1A, LGALS7, SATB2, CCT4, HNRNPA1L2, ATAD3A, NF2, HOXC13, RPLP2, CUX1, AP2B1, SSBP3, ELAVL2, CYB5R1, PRDX2, CISD2, FUS, UQCRC2, HNRNPH1, PSMC1, RPL7A, LMNA, ATG2A, PFKM, PTBP1, SLFN11, EMC2, PABPC4, RPL18, HNRNPH3, XRCC1, XRCC4, RPL15, HBB, RPLP0, WDR45, SLC25A3, VDAC2, VDAC3, MEPCE, KTN1, CHD1L, CKAP4, ATP2A2, LDHB
Column: oncotarget-07-85680-s002.xls-Gagne_et_al_Table_S1-Unnamed_1

Paper: PMC5349866
